Gene lists read by software from the paper's tables and supplementary files (Rummagene). Names were converted to human gene symbols, whatever the organism studied; row order is not kept.

Genes (6): ID2, A2M, ID3, PTPRN, ID4, DIO2
Column: v319.xml-Table_1-algorithm

Paper: PMC11139028
